Paper: PMC3406003
Source: Rummagene, which extracts columns of genes from supplementary tables. Genes are given as human symbols even where the study used another organism, and not in the table's order.

Column: pone.0042172.pdf-3-Codon_1
Genes (16): ATM, GCG, GUCY2C, DOCK11, GGT1, GLS, ITGA2B, GAA, GCA, AGA, AGT, QPCT, SERPINA1, MPG, GLYAT, GGCT
